Gene lists read by software from the paper's tables and supplementary files (Rummagene). Names were converted to human gene symbols, whatever the organism studied; row order is not kept.

Genes (9): CADM3, CEP97, IGFBP6, LOXL1, MMP19, NOSTRIN, PCDHB3, RO60, TNFRSF18
Column: genes-16-00473.nxml-Table_2-Abbreviation

Paper: PMC12111402
